Gene lists read by software from the paper's tables and supplementary files (Rummagene). Names were converted to human gene symbols, whatever the organism studied; row order is not kept.

Genes (2384): TUBB6 ERRFI1 YJU2 RBM38 TARBP2 TRIAP1 BTG2 PELO MAP3K8 TBC1D4 SERPINE1 PCBD1 SLC25A30 ITPKC TMEM208 SH3PXD2A ATL2 GM2A ATP6V0B HDHD3 GFOD2 DUSP1 SRSF5 ERN1 LYPLA2 P2RY8 PIK3C2A ATF4 PPP1R3C RBP1 FRYL CBX4 CALM3 MEF2D LRRC14 NCOA6 SNX12 HMGN2 TBCK TEX10 CLSPN ARCN1 FKBP4 TET2 ZMYND19 TOX3 ZNF768 ZBTB2 NCOA2 TMEM41A THAP5 COX6B1 VPS37D NSD3 ZFP36 TRIB3 UBR1 EIF1AD DUSP7 SNX22 ANAPC1 PGAM5 NSRP1 PER2 SFXN1 SPR PARP1 USP27X SLC3A2 P2RY6 SLC2A3 MRPL11 OSER1 ZXDC PRKCD SENP7 ZSCAN29 PLEKHJ1 RTKN DUSP9 IVNS1ABP PTMS EIF5 RUNX1 LRRC58 SNRPB2 SIK1 RAB7A KLHL22 TXNRD1 SCN1A NEDD4L CHML ZNF687 YBX1 ANKRD10 MRPS23 MAP3K2 H4C3 ZNF704 DMAP1 SMARCAD1 MRPL16 HEBP2 KCTD2 UBE2C PPP2R2A SLC39A10 KBTBD8 RIMOC1 WDR6 DCLRE1B VAMP3 RUSC1 REV3L INPP5F GNL3L HSPA4L DDIT3 BCOR LMTK2 STK3 LDLRAD4 CMTM4 LIMK1 PSME2 PDAP1 NHSL1 MED1 ORC4 TXNIP RTF2 ENAH GINS3 GIGYF1 ZCCHC14 DNAJA3 KIFC1 CD83 INHBB SLC7A1 SCAF4 RNF144B BLVRA ASF1A MIEF2 NECTIN1 RPF2 VPS37B PIP5K1A FRMD3 HRAS USP5 BDP1 IL11 CKS2 RAB30 CHN2 TIMP1 AGFG1 USP10 CREB1 BRPF3 SEMA7A EFCAB14 ADAM17 RAB17 EAF1 ALDH3A2 PSPH DCAF7 SAR1A GADD45A BANP CDK19 RBM33 GPHN GEMIN6 STK32C HNRNPH3 ZNF41 DOK4 WAC R3HDM1 CLCN6 KIF23 VEGFA TRAPPC6B STOML2 CRACD NFIL3 HSPA13 CRY2 KLHDC3 RNMT ETV6 ZBTB38 LARP1B DNPH1 C6orf132 SNRNP35 HDIP1 F3 HMG20A PPM1D NDUFB4 SOX5 TULP4 ARHGEF11 RRP9 ORC5 TSR3 PAQR4 ZNF277 ABL1 UBOX5 CPEB4 TARS1 SETD1A CLINT1 IBTK UBR3 HMGN1 PPIF DYRK2 ICMT MRPL51 CCNJL ADRA1D ACVR2B THRA PHLPP2 PLEC VPS37A FUT1 HSPA2 ORC2 TECPR2 FEM1C PHC2 TRIM3 GEMIN4 IL1R1 WDR26 ZCCHC7 NKX3-1 REPIN1 RNF44 GTF2H1 PROM1 MISP SDE2 TNKS COP1 IPO7 YPEL2 PHLDA1 ALKBH4 STRN3 HSPH1 FASTKD4 PHYKPL RAB6A SNRNP70 SENP6 AKR1B1 UTRN KMT5A TTC17 MED22 RSRC2 USP53 SF3B5 GATAD1 SLC22A23 PPARD MEX3C CLCN3 PNISR VAMP1 FBXL16 MBP SLC61A1 ZNF114 DNAAF9 DDX31 PDCD6 RFX7 CCNL1 BTG1 CDYL PHYHIPL ARPC4 DUSP4 MCRS1 POMGNT2 AAMP TBC1D23 CNKSR3 WDR43 FAM117A ASAP1 SUMO3 TANK SHANK2 CDC42EP4 EFNA1 JMJD6 TP53INP1 CRCP GAB1 METAP1 CCDC88C ATAT1 FRY MIMS2 ZDHHC5 TOMM34 NR1D2 TRUB1 SEMA4B PDPK1 DDX59 U2AF2 TSLIG3B LSM3 ZNF496 COQ4 RBM14 CNOT6L MTARC2 SLC4A7 ABRAXAS2 NENF HBP1 BMF BRD1 ANP32A CACNA1H GPAM SLBP STXBP6 TJP1 MRPL17 ATXN7L1 NT5C2 APOC1 CEBPG NDEL1 WHRN KLF16 HECTD1 ATG5 MRPL43 NEK1 DYM SALL1 INKA2 CLDN1 TIMM17A RIPK4 RSL1D1 PHF23 RPS2 MRPL38 ERCC4 LMNA KLHDC2 THRB ATXN7L3B SDC1 FABP5 PGF CDCA4 RNF141 SLIT2 ZBTB22 PHRF1 COG3 MRPS26 TYW1 CDC42EP1 RFK SLC39A1 BCL6 ZNF747 MTHFD2 ABT1 RBBP8 SRSF1 GRHPR MORC2 NPC1 GDF15 KHK COX10 OSMR GADD45GIP1 ZNF189 PYCR3 YY1AP1 AVPI1 NDUFB7 AURKAIP1 AIRIM ENDOD1 TLK1 FZD4 DCAF10 GOLPH3 CNST BBC3 TBCC DDX3X PPP3CC TSPYL4 PEBP1 PPP1R15A PPP1R18 RICTOR MTSS1 ENC1 ANKRD9 ABCA1 CCDC71 BAG1 SKIL LPCAT1 PHF14 ZFY IQGAP1 COA3 ARFGEF1 RYBP ATF2 GPR35 CCN1 GATA6 SPTY2D1 SOCS6 CSPP1 PPP1R15B HYAL2 TRPM7 TPI1 ZNF398 CDH1 LAD1 IFRD1 SCYL2 AJUBA ZBTB9 RAP1GDS1 SC5D AQP3 SIPA1L3 EPDR1 SURF6 TOGARAM1 MYO10 ZFC3H1 SIK2 ADPRS SLC38A2 PRKCA CHDH CITED2 FAM111B AFDN ARHGDIA ATP6V0A1 TOP3A KIF12 PTPN1 NFAT5 LIN52 TLCD3A MTCH1 E2F4 EIF2B1 SRGAP2 HNF4G ARL6IP1 ACTR1A AGFG2 ABHD12 LHFPL2 FLII MYO9A SF3B1 RABGAP1 PLIN3 ZBTB40 TTC27 ACACA RRN3 FOXK2 ELP2 RHOC KIF22 RPL7A VASP RSAD1 SLC25A44 ZNF317 BAG2 TIGD2 CHD2 FOXC1 SYNJ2 DLG1 HEATR5A RNF217 FAM222B CAMSAP1 FYCO1 ZMIZ1 NOSIP RPL6 SORBS1 ATF3 AMOTL2 LIMD2 SHPK INO80D ZNF566 RAP2B PLA2G15 HSPA8 ZFAND5 KREMEN2 MARK3 SH3BP2 RPL7L1 HNRNPF ARHGAP32 RAPGEF2 GREB1 TTC9C HELZ COPS6 ABCF1 HPS6 MINPP1 CREBZF MAP3K1 ENPP1 PNKD UBASH3B ARHGEF28 RBPMS2 NCOR1 MIS12 CYB5A SFSWAP RITA1 ZNF850 FBL ARID3A ASB1 PANK2 CSK DPM3 POLD2 OSBPL10 CLP1 SLC25A1 AFTPH ANKRD52 PIGA B3GNT2 RAB15 KLHDC7B GCLC PIM1 LHX6 PROSER2 LATS1 ATXN2 CETN2 DLC1 CDK5RAP2 NPDC1 EIF4A2 GOLPH3L IPO11 RPRD2 SLC11A2 POLE4 ROBO1 BRMS1 CARHSP1 SESN1 TGFA EIF4B SSBP1 IFRD2 AMD1 NUPR1 ZNF124 CSTB TMEM203 SLC30A10 XPO4 CCNE1 HHEX MAPK6 ZC3H7A ABHD18 MET PLCG1 RNF43 ZFX ANKRD12 UQCRC1 ZBTB45 NUDC GMNN ZMAT3 PTMA COBL TMEM9B SRSF4 RUSC2 RBM15 HCAR1 ST3GAL3 PLK3 ARL4D CELSR1 CTSD MANEAL RGL1 MESD HES6 INTS13 COX7A2 ZNF644 MRFAP1L1 VPS11 SESTD1 USP8 RNF111 TMUB1 CHM CERS6 ZFP36L1 RASD1 AKNA GAREM2 ARFGEF2 EIF3I TPST2 FAM184A CFLAR TANGO6 REPS1 SLC45A3 BCL2L1 LRFN1 COPRS MYC JRK TKFC FAM135A GRWD1 MRPL14 PDE3B THUMPD1 WDR81 IMP3 MTARC1 SNIP1 XYLT2 PRR3 ETAA1 CYTH2 HACD3 BRD4 ATXN7L3 CYC1 SYNGR2 USP36 DMXL2 MAT2A GET3 ASXL1 SIAH1 ZNF503 ESRP2 FBXW7 FARP2 NOA1 PTAR1 RANBP10 ARHGEF2 C8orf82 TCF12 UTP14C SPOUT1 ARL14EP CEP164 STARD4 GNPDA1 NFKBIZ NPAS2 POLR1C HEATR5B ANKRD13A OSGIN1 DNAJC6 CAMLG PJA2 CDC14B ZBTB7B PPP6R3 CDR2 RNF19B NFIA SCAF8 NRIP1 CNOT11 ZC3H12C RRP36 EEF1A2 PTP4A1 METTL3 RCHY1 INTS6 CLK4 PFKFB3 RNF5 SUPT7L SPIN1 KLHL26 WASL MAP2K5 CDAN1 CCDC12 BICC1 SDC3 IL1RN CANT1 SLMAP EPS15 VMA22 JMY PHF21A RHBDD2 ZBTB11 CCDC137 EIF4A3 GPANK1 HSPA12A MARCKS KSR1 CSGALNACT2 PHB1 ARID4B GRB7 TLE3 KLF15 ZNF394 ST6GAL1 IDH1 RASSF1 RAB11FIP4 NSUN5 COQ9 CDCA5 CAMK2D ARHGEF7 PLK2 RAD52 GFOD1 TNFRSF10B KAT6A GDPD5 CYP1A1 CHD1 CYB561 IGFBP6 ZNF77 LARP4 EXTL3 HMGB2 USP54 LASP1 TARDBP RAD50 BTF3L4 HMOX2 CYP4F11 MUL1 BAHD1 ST6GALNAC4 HNRNPAB UBL5 PTPDC1 PPFIA1 IGFBP4 IRX3 EIF2A MYO5B USP24 DEDD2 CDC73 RC3H2 FGF21 MGAT1 PTGR3 TMBIM6 TXLNA ELF3 PRKAA2 EIF1 DMD SESN2 MRPL27 RNF114 CDKN2AIP BCL2L13 SLC7A11 ZNF711 FER MCRIP2 BMP4 SAC3D1 MAP2K3 FXR1 BICD2 FAM217B BEND7 ANKRD17 UGDH PROX1 TAF1A MEA1 CREBBP HEG1 CNOT1 RFX3 RELL1 TINF2 LETM1 CTIF PHF19 TRIM38 RPH3AL CARD10 PRDM10 TSC22D2 FOXA3 MRTFB FAM110C POLR3D ZNF75A UIMC1 HMGA1 COX17 FERMT2 LUZP1 HSD17B8 GOPC ZFAND1 NDUFB9 KDM4B GOSR1 ZNF282 CDS2 DCBLD1 AFG2A SAMD4A LRIG2 CMIP NUCLEOLIN BCL7A TMEM39A TSC1 HIVEP2 MLF2 ZNF581 NRP1 ZNF561 IKZF5 FCHSD2 OGFR TERF2IP ALKBH1 SINHCAF ACO1 SQSTM1 SGK1 ZCCHC8 NIPBL ZNF407 PKNOX1 DCTPP1 HIC2 AHCTF1 CCN2 EDEM1 UTP4 NUBP2 LAMB1 DDX24 TAOK3 SHB PROSER1 UBL4A ZNF510 TGDS KISS1R PPP1R10 RPUSD2 LAMTOR5 ATP5F1D BCORL1 MRPS15 RAB22A ISL2 CUL3 CDC20 DCAF16 RNF187 NFKB1 ILRUN FAM43A NET1 EVA1A PPFIBP1 HNMT CEP350 OSBP EPPK1 REV1 E2F8 ZNF518A CCNA2 KLHL21 FILIP1L KDM6A CSRNP1 NUAK2 KDM6B RAPH1 MTRFR CWC22 PSME1 KLF11 POMGNT1 CDC14A SMOC1 AHNAK KLF5 VAT1 USP6NL FAXDC2 AKR7A2 FKBP1A TIAL1 LRRC8D KLHL28 PPP4R3A CAND1 MAFB NMT2 CARS1 ZNF439 E2F6 UBE2O MID1 NOCT CHMP1A ZNF639 PEA15 POLR2A EIF2AK3 MAP4K3 KANSL1 AFF4 FN3KRP TAF2 PLD1 TXNDC17 NR3C1 GNAI2 NBAS SNX33 CTH HCFC1R1 UVRAG IVD EXOC6 SFN TAOK1 SLC17A2 IL6ST RORA ARPC2 LPIN3 IRF2BP2 EEIG1 TGFBR2 KIAA1191 CPSF2 OGT C9orf85 CCNQ MRPL18 RETSAT DYNLL2 TUBB PSMC1 PABPN1 TIMM13 MAP3K12 DNAJB9 MAGEE1 PGP JARID2 TACC2 ARL4A MDM4 PARD3 DPF2 THUMPD3 AURKA POLR1B SIX1 INTS5 TMEM63B SPRED2 NUCB1 ZXDB ERBIN CWC15 SSNA1 TGIF2 PLCB1 APOL2 SLC2A1 POLR3C RRM2 SON SIM2 PPP1R21 RBM18 FST TBK1 BHLHE40 TMEM115 ARID5B DUSP10 TP53BP2 HSPB1 TSPYL1 ZNF770 TGFB1 IGFBP1 CNDP2 MAP3K14 ZNF670 PLAA AKAP13 SMCR8 LGALS1 FGD4 CCT3 MEIS2 PTPN3 TMSB10 ITPR1 DBN1 CHLSN GLYCTK TCP1 XBP1 SHPRH ANTKMT AHDC1 WAPL PPARGC1A RANBP6 CEP120 MAP7D1 PLEKHG3 TFIP11 HMOX1 NSUN3 SPATA2 ATPAF1 OTX1 ZNF275 IFNGR1 TRA2B PRDX5 CST3 MYSM1 AASDH EGR4 EPC1 LATS2 POLR1D ACADVL CCR7 MED13L CLN6 DYNLL1 ZNF839 GABPB1 SDR39U1 MIPOL1 POLL MED30 CDK17 KLF10 NFE2L2 GRAMD1A PTPN2 GTF3C5 C1orf198 SGF29 DKC1 SOCS7 FAM53B EIF4E2 ABCC2 CASP10 ZNF783 H2AX EXT1 TRIR TLK2 TNKS2 COX19 TRIO CDC34 ZFP69B ZNF236 FAM193A TUT4 SBF2 ZNF792 INTS3 OTUB2 KCTD13 APPBP2 CHIC2 CEP170 UROD KLB TM2D3 CDC27 KCMF1 NR1H4 MAP3K10 EFCAB12 ABAT ZNF780A USPL1 PPARA NRBP1 SEPSECS GTF2A1 ABHD17B ANKRD13D C1orf226 MBNL1 GSK3B RNF216 SEC61A1 RARA ANKRD50 USP47 ADCY9 RIT1 INTS7 KIDINS220 WDR75 PDP2 SIRT1 LONRF1 NOP56 H3-3B LTAP1 PPM1H BTN2A1 FAT1 ARHGAP18 RIOK1 TICAM1 CNP MINDY3 TRIM4 VEZT SF3B2 ZNF669 BAMBI PPP1R9A SACS BBX PRPF6 NAA25 TRMT10C TBC1D2 FEN1 MTMR4 RND1 GTF2IRD1 PABPC4 ZNF254 KTI12 RBAK DAPK3 DCP1A DENND4A STMN3 RFX1 PLXNA1 ARHGAP21 POLE3 SLC2A14 CHCHD10 EREG PRELID1 RHPN2 TUBA1B ZNF331 KLHL9 KRT19 SRPK2 RASGRF2 PTK2 ARF5 RALGAPB PPP1R16A MTHFR TIPE1 CARD19 ID3 KBTBD2 THAP1 XPOT TRIM24 GK APMAP ZSWIM6 INO80 ECPAS ZBTB21 CHMP4B DTNA PPTC7 LRRC3 LONRF3 RAB40C POLR3E GFUS CCNT2 FAIM NDRG2 PBDC1 UBE3C NME3 FABP1 UHRF2 GAMT MYO1C EPS15L1 TUBGCP3 DBR1 GPD1 LMNB1 AMBRA1 MORC3 TMEM121 FOXN3 NDUFA6 TADA1 LMO7 AGO3 TLE5 TRAPPC1 NR2F2 CEBPB PTPN4 AGMAT LETMD1 PHYHIP APOA1 ACTR6 GPATCH1 CEACAM1 H3-3A ANKRD40 DDX10 EHMT1 SNRPD3 PWP2 RSF1 PLXNA2 BEX1 ALDH1B1 TSTD2 CFL1 TAOK2 PHLDB2 ADIPOR2 ATP5MC1 SOX9 MAP3K4 KIF5B MCM9 SPRY2 GZF1 TAB2 BFAR PUM2 IP6K1 SSR3 KLF12 MYCBP2 OTUB1 ZHX2 STK38L TRIP10 MICALL2 SIK3 MXD3 NR2F1 SFT2D2 CLK1 NRDE2 MFGE8 DDIT4 DHRS2 PLK1 PIK3R3 RASA2 DDX20 ZNF2 PLEKHH3 A1CF LRIG3 NSMF UBE2Z TTC19 PCM1 UBE2W BAZ2B TMEM177 MPP7 SMARCD2 PSMG4 TSPAN3 PDZD8 SPTBN2 HSPA1A SMAD2 KLF13 SPECC1L WWC2 DIP2C METTL13 JOSD1 ATP5IF1 NAXE CSNK1G1 ANKS4B DDX23 TTC39B CEP57 PLEKHA7 SRP14 RBM12 ZNRF3 ARRB2 KLF7 LMCD1 TMSB4X RCOR3 PRXL2B TUBB4B FAM53C SOCS5 EXOC2 FZD1 FOXQ1 ACSS1 AVL9 FBXL14 TRAPPC8 TNFRSF10D ZBTB5 ZNF688 ASCC3 TPM3 SNX29 KDM2A CD63 RORC INTS15 TMEM131 TRIM33 NOM1 RAD17 TAB3 USP15 PPP1R9B DSTYK LITAF MIDEAS SLC25A39 COMMD5 DUSP8 DNMT3B MTMR3 ISOC2 CCDC59 KLHL42 FSD1L BCAN SZRD1 UHMK1 TRMT2A GATAD2B C22orf39 APBB2 TSSC4 ZNF764 PAFAH1B1 ATXN7 HSPA5 DNAJC2 PPP1CA KIF20A CDK9 NUP50 FOSL2 IL6R GPBP1L1 CSTF2T NIP7 ULK1 SPRYD3 NACC2 ZNF451 GPX1 DBI CNOT4 XRN1 ATF7IP2 DAZAP2 FAM32A VPS54 PNMA1 IER5 UBE2Q2 PDLIM5 ZBTB7A RPS6KA4 ZEB1 EEA1 TMBIM1 UQCRQ DDI2 RAB5A BAK1 SPIRE2 ISOC1 SMIM13 ZC3H12A ZNF165 PIN1 AKAP9 SPATS2 HDAC4 SIGMAR1 ARF3 ORAI2 CD59 PSMC3 KEAP1 TUBB2A GUCD1 RBBP6 WDR46 DOCK7 UNG LRCH1 ZNF280C LMO4 CDCA7 L3MBTL4 FBXO42 BAG3 TGFBR1 PARN HIF1A IER3 SCD ARHGAP29 SLC9A1 GARRE1 PRPSAP2 C2CD3 STAG2 GJC1 KMT2C KAT6B FOXA2 SERTAD2 GNB1L TMEM64 PLEKHO2 ZNF649 PPM1B USP32 POLR2F BIRC2 CYBA TXNL4B CSRNP2 LGALSL LRRC1 ERCC1 AKAP17A NFKBIA CDKN1B SRM ARHGAP35 CLIP1 MTO1 NEDD9 CDC42SE1 HIC1 SIAH2 ZNF384 YKT6 SLC7A2 KLHL25 ASXL2 MARK2 KLF3 DDX11 LCOR LURAP1L ZZZ3 TMEM150A SCAPER SETDB2 RHOU AGPAT2 MLLT6 DAAM1 ANKRD26 FADS1 CENPV SLC30A1 C11orf68 NFX1 PHPT1 CTNNAL1 TRA2A FBXO28 RRAD SUPV3L1 TIMCC AGAP1 ZNF226 IMPA1 PCNA FBXO30 EPAS1 UQCR10 TNIP2 SERTAD3 DIDO1 SMCHD1 SGMS2 KDM4C ZKSCAN4 SNX16 CLUH PEX26 SEC23B KIAA1217 SHOC2 FOXP1 KLHL14 ATXN2L ARID1B ATF1 PHLDA2 TRMT11 ZNF777 TOMM40 KIAA0586 MYO1E FNTA ANKRD11 ZMYND11 DOK1 BUB3 SH3BP4 CLCF1 PKP2 RAB2B CAP1 ZNF473 ATF5 GADD45B TBC1D9 FRAT1 TTC28 TNS3 PLEKHM1 MERTK HNRNPUL2 IPMK RNF113A ZRANB1 TUBA1A TRAF3IP2 FBXL15 DCXR EIF3A KIF13B RMND1 CHD6 ANKRD27 KIF16B SLC25A22 TSPAN17 PKN2 MVB12B HSD17B10 HSP90AA1 BACH1 RIN1 MRPL41 USP34 LARP4B SRSF10 HOXA5 ARHGAP11A BANF1 GABARAPL1 COPS8 CSNK2A2 PSME3 USP25 ZNF202 HSPE1 BLCAP CLIC1 CISD3 MAST2 PTGES2 MAFG QDPR TAPT1 TRIM47 DNAJB1 PTPN12 ZNF101 CTTN RIPK2 HSPD1 CRIM1 OSBPL3 PHLPP1 LSM7 PITX1 SNX8 MECP2 EPOP SH2B1 MOCOS ABHD15 URB2 IRAK2 AKAP12 PAQR9 PHLDA3 PRR5 ZNF516 SLC25A25 DDX17 C6orf120 GPRIN1 KDM4A SSH2 RBP4 PMAIP1 CDK13 FOXO3 AMMECR1L TAF8 NOL6 SLC26A1 SMAD4 ARFGAP2 PTPA DNAJB4 S100A16 COX5B SOCS1 KHDC4 MCM3AP KIAA1958 SLC16A6 RCAN1 AMER1 WDCP POLR2L CAPN10 CYP8B1 LSS SP5 TBC1D13 NBR1 ZKSCAN5 MKNK2 NCOA1 GXYLT1 ELOA PAN3 COPS9 PUS10 GPATCH8 KCTD20 CXXC5 FAM107B SRSF6 CNOT10 ZRANB3 CHCHD1 GABRE CLK3 PPP2R2D SLAIN2 CARMIL1 ZKSCAN1 UBC CD2BP2 SMCO4 DCDC2 GNA13 CLASP2 MAFK BBS4 PLLP SMAD9 RPL36AL MRPS34 RANBP9 TICRR SETD5 PTPRH RNF24 GCLM JMJD1C ZNF140 FOXJ3 HERPUD2 PIK3CD G3BP1 CDK6 SLC20A2 CILK1 SMAD7 CHD9 RGMB CRKL SACK1G PRMT6 CTSB ZBTB24 PRRC2C RBM39 EPS8 CEP135 INSR SIN3A ZNF71 ANGPTL8 ZNF609 KBTBD6 RERE JAG1 ARID1A TRIM71 GCC1 TGFBR3 TRIM15 TNS1 NFYA PCGF1 AP1S1 METAP1D CPEB2 MCM2 SSRP1 DCTN5 NUP58 MTPAP TENT5A STK17A MRM1 VPS18 PANX1 NUP98 HECTD3 ZNF550 DRAP1 CRYZ RBM24 LIN54 UBE4B TEAD1 PKP4 NECTIN4 SLC12A9 SMIM12 MCL1 OSBPL2 BPTF LBH PSME4 SUPT4H1 KLF6 ABCB9 ZNF592 NAV2 PDE3A FAF2 GAREM1 SLC25A29 CCDC85B TIGAR MDK DAB2 BIRC3 FBXO31 HNRNPDL MYORG CBX2 AREL1 PSMD2 CREBRF RPS27L XIAP ZC3HAV1 GRPEL2 UBN2 UBAP1 SLC12A7 TJAP1 NDUFB6 ICOSLG ACVR1 GCNT2 CLK2 LRRC8B TMEM169 CASP7 LPAR6 CCNF SLC25A32 ZBTB10 TCF7 KLHDC10 INCENP FBXL8 ZHX3 DNAJA1 ZNF771 PIM3 GTPBP2 FUOM UBTF LRRC8A ZNF16 RIC8A HMGB3 STARD13 PA2G4 DOK6 UBA6 GATD1 IDH3B PDS5A PLEKHG2 NR1D1 RCCD1 SUMF2 KANK2 PDE4D JUN ARRDC3 BLTP3A ARRDC4 TAT NOL12 DKK1 ZDHHC23 TPD52L2 MTF2 PSMA7 C19orf25 ODC1 SUPT20H PPP4C HDAC11 CLASP1 CEP192 PUM1 EEPD1 KPNA2 PES1 ZMYM4 RAB33B ZNFX1 RALGAPA1 DDN ELOB C2CD2L NFKBIL1 CUL2 TAF3 CHST10 ADISSP ATP6V0A2 GAB2 UXS1 GIT1 CREB5 PLEKHF1 KRT80 SGMS1 ARID2 RNF41 SMPD2 ETV5 HMGB1 MAPK12 TENT5B CBLB MCM4 YIF1A CD99 HPS5 RAB28 HK2 ZNF587B BTAF1 EPHA2 E4F1 SRSF2 BZW1 CCSER2 PEX13 ORM2 IER2 SLC25A10 MAGI1 ZFP64 OAF SLC25A33 VWA1 ZC3H4 SH3RF2 KLHL24 YTHDF1 FHL2 MLEC MDM2 PIBF1 FOS LAMTOR4 SNTA1 WEE1 GEN1 ERF MRPL34 PPP1R14B NOC2L DNPEP PCNX1 SLC25A4 MTURN TJP3 PMPCA LGALS3 SALL2 KNOP1 ABHD4 TNFRSF19 ATP2A2 HMGCS1 CEP104 RRBP1 CSNK1A1 GSK3A SPAST UBR5 IFFO2 ITPKA NUP153 SCRN2 PPP1R26 CAVIN1 ETS2 ZNF746 BIRC7 CA13 BRPF1 ZNF432 ANKRD28 SNAPC1 CHMP1B HNRNPR GFPT1 AP2M1 PTPRK CCNB1 EHBP1 BAZ1A MAML2 TES DST JADE3 LRP8 KIF3C RB1CC1 PPIA EP300 MARCHF7 GAPVD1 QRSL1 ASH1L RHOBTB3 RALGAPA2 LCA5 SLC16A3 RB1 ZNF507 L3MBTL1 IFIT5 MEF2A HERPUD1 RNF146 SORBS2 TOP1 N4BP1 SLC1A4 TTC38 EGLN1 MTA3 TGS1 ADGRL2 PRMT2IP EGFR PHF3 ELAC2 ZBTB18 RCBTB1 PHACTR4 PLAGL2 TOB1 FBXO38 RIN3 TSLIG3A BECN1 GDE1 MIDN TLE1 RASAL2 EIF4G3 TBC1D15 SLC38A1 APRT EVPL TUSC2 PRKAB2 C17orf67 SETD1B ARHGEF40 DESI2 MTMR10 IGF1R FZD9 NFYC SASH1 NCBP2AS2 SPSB1 TFRC MED25 ENTPD5 THBS1 IGF2BP1 PCF11 MXD1 DCUN1D2 GOLGA5 MPHOSPH10 SLC33A2 SELENOI TIMM10B TSC22D3 MAP1LC3B PLIN2 DLK2 MED13 LARGE1 GTF3C6 SMIM30 JUNB CDCA2 ACVR1B LZTS2 CSNK1D MAPK8IP2 MON2 JPT1 NAA10 CD276 AKIRIN2 CALM1 FMNL2 RNF214 NSDHL PISD UBE3A FXR2 SERPINH1 JDP2 USP49 BCAR1 PPFIBP2 MRPS2 MSI1 SEMA6A SIPA1L1 NCS1 NOP58 TBCB LENG8 SLC19A2 TNFSF9 TMEM97 TIMM44 CSRP2 ARIH1 CRYAB CALU CCND2 PNRC1 SOS1 FAM169A NR2C2AP KDM7A MKI67 C19orf53 NLRP1 EPC2 CIRBP BSG SLC27A4 SYNPO CYP27A1 AKAP1 UBAP2L CTDSP1 ZNF440 KPNA5 SPAG9 CLTB TRIB1 INHBE ZNF837 TUBA1C BRAF RAPGEF5 P3H3 LIN7A EIF3B DOCK4 SAMD1 DENND5B PICALM STIP1 DNMT3A CCDC6 VCP ZZEF1 CIDEC SLFN5 MYLIP SLX4 RRS1 STC2 TRPC1 TNPO2 WDR33 CELF1 SLC12A6 DAXX ZNF638 CGGBP1 SEC24A UHRF1 DGAT2 DENND4C DHRS11 PNN CACYBP ZNF184 CYP2S1 FDXR MED10 RGS3 COBLL1 STAG1 CDC25A ORMDL3 EFHD2 STXBP5 MED28 TIGD5 ATE1 MSH6 TMEM248 ECHS1 ATP5MC3 FOXN2 ECI1 MARCKSL1 SURF4 CRAMP1 ULK3 HTATSF1 ARSI RNF139 PAWR CMTM3 SNAPC4 RTTN TASOR2 ZFTRAF1 C9orf78 LGALS8 PXDC1 TIMM8A PDE8A UBA2 PRP4K MORC4 OXR1 CPSF6 CHCHD7 TBP UNKL PDGFA TUB HJURP USF1 IMPDH1 TFE3 SLC12A4 GINS2 CDCA8 PHIP CDC42EP2 PSMC4 MBNL2 FOSL1 CAMTA2 RANBP2 MLLT10 POLR1G PPP1R8 CNNM2 PSMB4 CITED4 ACTR5 TUBG1 ROCK2 BRD2 SLC33A1 MCM7 SETD2 RNGTT THRAP3 PELI1 SH3D19 EGR1 PPP1R13B ZCCHC10 SNTB1 AAAS CYP24A1 UBXN7 LGR4 ST3GAL2 WDR5 ARID4A LMBR1L GPBP1 SUCO RFFL TRIM50 MARS2 ADM2 ARL5B EML4 ZNF148 BCL9 NFXL1 WNT6 BUD23 GALE CDKN1A LRFN4 HLA-C DIP2B GNB1 GTSE1 BICRAL GNAQ NOB1 KIF20B SNN ZFYVE21 DHCR7 MBTD1 POLK TPCN2 DUSP14 FSCN1 POLD3 CRTC3 PRPF39 NR6A1 FLCN SH3RF1 DAPK1 B3GAT3 GJB1 LMAN2L RAI1 SLC25A46 TGIF1 NMD3 FNDC3B LRIF1 MRFAP1 AXIN2 TXLNG PNMA8A BCAR3 EPB41L5 THAP2 CBFA2T2 PARD6B GLRX5 RPRD1A RNF31 NCOA5 AGO1 DAD1 AKT1S1 CCDC174 HDGF ZMYND8 PPM1K CDIPT SLC16A1 SH2B3 ZBTB35 CD55 DUSP16
Column: 13073_2022_1036_MOESM10_ESM.xlsx-Liver_GLUC-Gene

Genes (1035): CCS CHORDC1 PPIP5K2 IDI1 MSMO1 ERGIC3 SLC3A2 AKIRIN1 IRF2BP1 ZNF552 BCL9 RPS28 AKR7A2 CARD9 SLC1A2 AVPI1 RFC3 BAZ1A PSKH1 MKNK2 CEP192 LMNA CD74 ART4 FBL HERPUD1 GAPVD1 TSR3 CYBA CTDSP1 CCNL1 GPT2 NECTIN3 SRARP LUC7L3 TRAP1 TMCC1 NUP153 ATP5F1D SDHA DDX3Y CNPY3 GSN DHX15 ITGB5 NSMF EEIG1 CORO1C HK2 SLC7A11 YWHAH CKAP2L IRAK2 PREPL APOL2 MFN1 SALL2 ZNF37A CFL1 DUSP3 PYGB ZBED1 SLC38A1 ZRANB2 KLF11 IGF2BP1 APAF1 AKAP12 FAM110A CREBZF FKBP1A DDX23 SERPINF2 RPLP0 H1-0 RETREG2 PTPA MANBA SPG7 CWC22 SRSF9 HPCA PDIA5 BDP1 ZNF282 RGL1 AP1G1 HMOX1 LDLR RPL6 ZNF688 ADAMTSL2 NAGLU ARHGAP11A FKBP10 GALNT2 NFKBIA SIAH2 PYROXD1 NCAPG FBXL12 AKAP1 KLF15 INTS7 HAUS6 IGFBP4 PDGFB PCK2 SND1 PABPC4 FBXW8 BTBD3 SACK1G FADS1 MARS2 STK17A QSOX2 LGALS8 CLPX ARID1B RPL13 ATF7IP GABRE CTSD UTP6 PDIA4 GAB1 VEZF1 SUMF2 PAFAH1B1 TAF10 FBXL6 SGK1 G2E3 CALR VAT1 SYNGR2 PTPRK TRIB3 PNPT1 NIPSNAP1 SOX4 BSG PIGT HECTD1 CLPTM1 CFD IRF2BP2 KBTBD2 IGF2 ELF3 DIDO1 LOXL4 ZNF687 SRSF4 WDR43 NUP50 SRSF7 PHLPP2 PPP3CB USP54 TFB2M MMS22L RPL18A APOE CMIP RND1 KPNB1 BUD23 CCDC124 MTF2 MRPL50 BCL2L11 ANAPC1 ABHD12 RNF144B ZNF518A ARF5 TKT MDK HDAC5 LDHD GADD45B PHIP PSMD8 UBA2 ACTN4 VGLL4 DIS3L2 CCNL2 C4A PLPP3 PRKAA2 FOSL2 CSF1 DDX39B USP11 TALDO1 PRELID1 COLGALT1 EXOSC9 ZC3H12A CCN1 USP13 EMILIN1 ATAD2 MED25 MGME1 ACAA1 NUCB1 SEH1L FAM120A GCH1 ERN1 RAB7A CEP135 WASL INHBE SERPINA5 PDIA6 LARGE1 TRIR ATXN1 RPS5 MAD1L1 DUSP16 YBX3 ACOX1 PYGO2 FLVCR1 ZDHHC23 WDR46 ORC2 CRYL1 OAF LARP6 HDAC4 MSH6 ZBTB9 DLGAP5 AGAP1 TRMT61B STAM SLX4 EXOC5 PCF11 INPP1 SOX9 NFE2L1 MEX3A DCUN1D3 BARD1 PABPC1 NADK CLPTM1L APP SERTAD2 STC2 STK25 RPL18 ATAD3B FGG TGIF1 ZNF655 C6orf120 MAST2 ZNF133 RGCC AXIN2 CDC6 DIXDC1 GTF2F1 KPNA3 ADH4 PXDC1 PRKAR1A H2AC6 ARHGAP21 FARP1 NUAK2 NCKAP1 PPP2R2C DUSP8 TIFA FAM193B RNF31 MET TGFBR2 LARP1B KDM6B UBXN1 DCAF6 SRPK1 BHLHA15 SNTA1 MGAT4B SSR4 CKAP2 WDR12 DNPH1 PTPRN2 VWA1 CAND1 NDUFV1 LHPP RPL8 SPPL2B MMP2 STK38 PEX3 AVEN PLOD3 TMEM259 GCNT2 ZNRF3 SCN1A METTL3 PLD3 POLD2 PISD EIF2AK4 PGF MFGE8 SOCS5 FBXL4 TIPE1 SKIC2 GGT7 PDLIM5 SIK1 ZCCHC8 HPN SPRING1 CLK3 JADE2 AKAP17A SYNM CTH PRKCSH MZT2A KDM4B NR4A1 SH3GLB2 HSD17B10 ERP29 CORO1B THBS1 HLA-E ATR NAXD CDC37 RNF146 TRIP10 XPOT H1-2 SLC25A23 CDR2 E4F1 NBN RALY FASTKD2 BRCA1 MAP2K2 PIM1 ECHS1 PIN1 DDX5 RPS15 NOP58 CUX1 KDM2B JMY TEX10 ILF3 MMACHC AOPEP PARP2 EEF2 PHPT1 LPCAT1 MARCKSL1 FBXW7 KLHL23 GPAM SLC25A6 ZBTB38 PIGC NME4 ZFP1 FHL2 REPS1 HMGA1 PPP1R12C GMDS GNPTG PPP1R18 CERS4 RPS3 GUK1 TRIM8 E2F8 PLEKHJ1 SLC2A3 SCARB2 HMGCL ASB13 CSE1L DNA2 CBX2 RUVBL2 DAP NFKB1 ATP6AP1 BST2 NCR3LG1 A1CF SH3RF1 MSH2 SEPTIN9 KIF23 HIC1 SON EHD4 MPP7 ARCN1 RPL28 TLE3 HNRNPDL GLYR1 TIMM13 PPM1K LATS2 B3GNT2 OS9 ZFP64 BBC3 TKFC DCLRE1B NPDC1 RABAC1 KCTD7 QDPR TPX2 LARP4 TAB2 FNDC3B FASTKD4 PPP4C POR ZNF777 PLEKHO1 TASOR2 MYH9 KLB ELP1 TRIB1 F10 EIF5 PFKL LIN7A GLG1 LMO7 DUSP9 APEH CNOT1 DCP2 CLK2 PCK1 TGFB1 ARF1 MCL1 LRRC8A TRAPPC8 CTNND1 WBP1 IRF1 HSPA1A CAMSAP1 RAD50 NOMO1 ATG16L1 MST1 TBX3 SRSF6 ADCK5 FOSL1 PBXIP1 FCGRT ANKS4B NUAK1 RPL7A NCOA6 ZHX1 CENPA RBM10 SPART EIF3I LSM7 RBM28 NRIP1 EEF1D EIF3G PLEKHG6 ZNF2 ECT2 TMED9 ASPM PLBD2 DKK1 FLOT2 PIGS PLCXD1 ZNF512 UNC93B1 GPAA1 UTP20 TRAFD1 NOL11 BMP1 LSR IGFBP1 RGS3 KIF20B CCNB1 DENND4C FAT4 BIRC2 RPS2 MEGF6 MAP3K1 UBE2G2 PPP1R37 ASGR2 YIPF3 TRADD BUB1 TMEM161A DDX21 ZKSCAN1 JMJD6 PLK1 TUBD1 NCSTN DAG1 SEC23IP RHBDD2 WEE1 RACGAP1 MMADHC DCXR GDPD5 IFNAR2 GRB7 CCDC125 CDK19 NOTUM CDC25A TPP2 GNG4 PCCB TP53BP1 AJUBA KRIT1 INTS6 TRAK1 INO80D STRN3 CPNE1 GUCD1 TIGD1 PKP2 AURKA FITM2 ACSF2 SDF4 NAB2 ACTR1B MSL1 TST CCDC9B DUSP4 JAG1 KANK4 PPFIBP2 EPS8 PROX1 SMCO4 GPC1 POLR2E CXCL16 RABL6 PCNX4 HMGCS1 FASTKD5 PPP4R2 CHST10 SHPRH SEZ6L2 TNFRSF12A SAE1 CDIPT ZNF638 CDCA8 ZFP91 RPL7L1 TPD52L2 SOCS6 HNRNPL OAS3 SERTAD1 TET3 PPP2R3B APMAP ST3GAL3 ARHGDIA CRY2 ECPAS RBM12 SURF4 CCNA2 TNFAIP3 PUS10 ACADVL TNS4 TAB1 XYLT2 SOCS1 EPHA2 WDHD1 POLR2F USP16 BCL2L2 ACOT7 CES3 DENND5B RWDD2B DLG1 ACP2 ATF3 KRCC1 PTMS CDC27 GPRC5C TRIM15 PLOD1 GANAB ZNF248 SRSF5 AGPAT3 PNISR RETSAT RSRC2 NUP205 AHSG TNFRSF10B TAOK1 PEPD SELENON ATP6V0D1 POP1 HLA-C RPS9 SLC38A2 CRELD1 PRDM10 DRAP1 NUBP2 SP1 DAD1 HSF1 ZNF581 TSLIG3A BTG1 IWS1 D2HGDH AEN RBM12B ORMDL3 ETS2 PTGES2 SRSF3 IL6ST KIFC2 PTPRH PRELID3A SIK2 FOXJ1 RANBP10 GRN DPF2 PEG10 NRSN2 DCTN1 GFUS BRD2 LUZP1 USP25 MTCH1 EIF4A2 IGFBP6 INAVA MKI67 ABI2 C5 MON2 MALT1 BHLHE40 SEMA3B LRP5 STRIP1 NOSIP FAAP20 AP2M1 KANK1 PRDX5 LTV1 ATP2A2 POLG MLKL EIF4EBP1 RNF25 GAR1 APLP2 CLIP1 PSMA7 IDH2 SLC66A2 UBOX5 DDX17 RBM4B H1-10 CDC42EP1 KLF7 SLC25A32 CARM1 B3GAT3 OTUB2 NAPA GRAMD1A ERGIC1 MPV17L AHDC1 AKAP8L PAWR TMEM203 COTL1 DDX3X ID2 GINS1 JDP2 USF3 OTUD3 LAMP1 UBXN6 ZNF746 MYC P4HB REEP6 IER2 TCF19 FGFR4 RIF1 LAD1 HAGH LONRF1 SDC1 TIMM17B MMD TEAD1 DTX3L RERE SERPINE1 CEP55 CEBPG GNAI2 GRAMD4 ADNP NACC1 LIMA1 PPM1D PROC PIK3AP1 AHCTF1 CDK9 CHLSN RPUSD3 SIK3 RHPN2 RANBP2 MARF1 MACROD1 IRS1 HOMEZ PRMT1 EIF4H ZNF263 ZFYVE16 ETV5 FOXO1 CIRBP LGR5 ARHGAP5 OGDHL PCYT1B FKBP8 MAT2A ULK3 GART AMER1 PSPC1 VAPB RFWD3 LIN54 CUEDC2 PRMT2IP LSM4 CHST12 SLC2A1 PPP6R3 TSPAN4 ZFC3H1 TEPSIN UBXN7 TMEM80 CLSTN1 YBX1 NT5DC2 CNNM3 RCAN1 ANAPC11 TTK TBC1D8 POLD3 RNF216 INO80E AHCY KCTD17 SH3D19 APOL6 NEDD9 CENPE H3-3B IER3 FAM111B GLRX5 VPS51 EXD2 EIF3B BAG2 DAB2 IL4R ZNF503 DDOST TMEM200B THRAP3 LRPAP1 CHKA UPF1 FBLN1 LMAN2 PUM2 RPL3 CCNF TSPYL4 RBMXL1 SIRT7 GMNN TOPBP1 GTSE1 ABCE1 SDC3 ZNF703 SSBP4 MCM10 XPO5 CNN3 ASGR1 BAG1 TRMT10A HIVEP1 PTPN21 SPRY1 GPC3 STX1A TCEAL8 MRPL10 KCTD13 C3 RHOBTB1 GAS2L3 CDCA7 CSNK1G2 OTUB1 CD99 AGFG1 PODXL2 XXYLT1 LEO1 PRKAB2 MGA SLC2A11 MCM3AP FAM169A JUN FGL1 TMPO SKI IL1R1 SERPINH1 QSOX1 ASXL2 HNRNPF CX3CL1 KLF6 IFNGR1 RCHY1 SLC1A4 RPL10 NEDD4L ZNFX1 PJA2 RHOB CLU COQ8A RBP4 CAVIN2 URGCP IGF1R TARDBP RPL13A ASL AMBP PSAP ARID5B PUM3 RPL29 PIK3C2A ZNF317 EIF1 PPP1R15A P3H3 HABP4 TGIF2 TRIM28 CBX4 HNF4A IGSF8 CELSR1 DDRGK1 TBCB DYNC2I2 DDX41 EEF1A2 SKA3 IDH3B REV3L BRF1 PTK7 MVK MTA1 NCOA5 ZC3H12D COL2A1 CTIF PSMB4 RNF166 ZBTB2 TRAPPC6A SLC25A30 SNRNP70 ZFYVE1 CTSA TARS1 OGT GCDH AGFG2 RNF43 SERPINB8 KDM3A CCN2 F2 DHRS2 RBL2 N4BP2L2 UBR5 DGKQ KIFC1 ZC3H6 RBM24 PICALM DCAF16 FAM13A CST3 CTSB ATF2 USP36 TRA2B KPNA2 TXNDC9 PLA2G2A LUC7L CPLX2 TTBK1 IFITM3 PPP4R1 FBLIM1 KNL1 DONSON PLEKHG2 SNX17 TENT5A TXNL4A CENPI KHDC4 MRPL2 RFXAP AMOTL2 KIAA0319L KDELR1 CIP2A BRD4 HMGCR TUBB4B PPARD MTCL2 DNMT3A BCL2L1 NOP53 PCM1 USP7 PPP1R10 C1orf116 MIEF1 ARSA RNF149
Column: 13073_2022_1036_MOESM10_ESM.xlsx-Liver_IBMX-Gene

Paper: PMC8925074 (part 5 of 11)
